Paper: PMC2644066
Gene lists read by software from the paper's tables and supplementary files (Rummagene). Names were converted to human gene symbols, whatever the organism studied; row order is not kept.

Column: v1.xml-Table_II-Gene
Genes (6): SLC22A11, SLC22A12, SLC22A6, SLC22A7, SLC22A8, SLC22A9
